Paper: PMC12078984
Gene lists read by software from the paper's tables and supplementary files (Rummagene). Names were converted to human gene symbols, whatever the organism studied; row order is not kept.

Column: sj-docx-2-cix-10.1177_11769351251336923.docx-1-Genes_symbol
Genes (111): ACIN1, ADD3, ANG, ANXA5, APOC2, ARG1, ARMCX3, ATG7, ATOX1, ATP2A2, BRD4, C19orf53, CD44, CD55, CDK1, CFH, CLEC3B, CNTNAP4, COL4A1, COL6A3, CREB1, CXCL13, CYBB, DNM1L, DPP7, EFEMP2, EGFR, EIF2AK2, ENG, ERBB2, F12, FETUB, FTO, GAPDH, GGCT, GLS, GMPPB, GPX1, GPX2, GSR, GUSB, H2AX, HACD3, HDAC6, HEXA, HLA-B, HLA-C, HSP90AA1, HSPB1, HSPB8, HTN3, ICOSLG, IGF2R, IGFBP1, IPO7, ITGB2, KRT6A, KRT6B, LBP, LDHA, LGALS8, LIMA1, LMNA, MBL2, MGP, MMP2, MMP9, MOCS2, MRPL39, MYO1G, NRBP1, NSA2, NUDT21, NUP50, NUSAP1, PDGFRB, PECAM1, PEX11B, PLCG1, POLR2E, PPME1, PRKACA, PRKCA, PTPRC, PYCARD, RAC2, RPL30, SEC24D, SERPINA5, SIRT5, SOD1, SOD2, SPARC, SUN2, TEX264, TG, TIMM9, TK1, TLN1, TMCC1, TSC22D4, TSPAN3, TTR, UBQLN2, UVRAG, VAPA, VDAC3, VPS18, VWF, WDR37, YTHDF1
